Source: Rummagene, which extracts columns of genes from supplementary tables. Genes are given as human symbols even where the study used another organism, and not in the table's order.

Genes (5): C6orf15 CTSG IFNG JUP PHLDA2
Column: BRB3-15-e70698.nxml-TABLE_3-Brain_areas

Paper: PMC12409839
